Source: Rummagene, which extracts columns of genes from supplementary tables. Genes are given as human symbols even where the study used another organism, and not in the table's order.

Genes (19): AOC3, BSPRY, CACNA2D2, CCDC87, CLDN3, COL15A1, DSC1, ELANE, HORMAD2, KCNF1, MELTF, MRM2, OR51D1, PITPNB, PLAAT5, RBP5, SDHAF1, SRM, WNT8B
Column: Table1.xlsx-SCK_x_NK-GeneSymbol

Genes (459): AADACL3, ABCA2, ABCE1, ABHD16B, ABLIM3, ACER2, ACHE, ACKR2, ACP5, ADAM12, ADAMDEC1, ADCY2, ADGRF5, ADPRH, ADRA1D, AK5, AKT1S1, AKTIP, ANO3, ANO8, AOX1, APBB2, APLN, ARHGEF12, ARHGEF15, ARID3C, ARL16, ARL8A, ARPC4, ARPC5L, ASAP1, ASIC3, ATG9B, ATP1A4, ATPSCKMT, AURKA, AVEN, B3GALT9, BACH2, BAIAP3, BAK1, BARD1, BBLN, BEND7, BTBD16, BTLA, C2CD4C, CA14, CA9, CABP7, CACNA2D2, CAMK2N2, CAMK4, CAPS2, CARMIL3, CASS4, CCDC12, CCDC196, CCDC38, CCL16, CCNK, CD300E, CD36, CD68, CDC42EP4, CDCA3, CDKL3, CEBPE, CELA1, CEP55, CFAP95, CGRRF1, CHST6, CHUK, CKM, CLCN1, CLDN3, CLDN7, CLEC1A, CLEC5A, CLEC7A, CMTM5, CNTLN, COL2A1, COL3A1, COL4A4, CORT, COX7B2, CPNE8, CTCFL, CWH43, CXCL13, CYBC1, DCAKD, DENND11, DLGAP5, DLX4, DNAAF9, DNAI4, DOK3, DOK4, DPYSL4, DSP, DUSP11, DYRK2, DZIP3, E2F5, EDC4, EDEM3, EDNRB, EFCAB12, EGFLAM, EIF2B1, ELP3, EMC7, EMCN, EMP3, ENY2, EPAS1, EPHA7, ERAP1, ERFE, ESAM, EVI5L, F10, F2RL1, FAM184B, FAM20A, FAM217A, FAM53B, FCRL1, FGF12, FHIP2B, FMN1, FN1, FNDC11, FOLR2, FPGS, FRMD3, GALNT14, GALNT15, GALNT6, GBA1, GDI2, GIPC3, GIT1, GJA4, GJA8, GJB5, GM2A, GNA15, GOLT1A, GPATCH3, GPC2, GPR137C, GPR158, GPR4, GPR50, GPR62, GPR88, GPX1, GPX3, GRB10, GRIK2, GTF2H2, GUCY1B1, GZMB, H2AC18, H3C6, HCST, HDHD3, HEATR1, HFM1, HK3, HMX1, HPS1, HSPB3, ICAM5, ICOS, IDS, IGF2BP3, IKZF1, IL12A, IL20RA, IL4I1, IL5RA, IL9R, ILDR2, INHA, INTS5, IQUB, IRF5, ITGA6, ITGAD, ITGBL1, JAM2, KAT14, KBTBD6, KCNC1, KCNN4, KIAA2012, KIF16B, KIF20A, KIF22, KLHDC8A, KLHL22, KLHL6, KLK12, KLK4, KNL1, KREMEN1, KRT222, KRT23, KRT78, KRT79, KTN1, LACC1, LCP1, LGALS3, LIPG, LIPK, LMNTD2, LMOD3, LNX1, LPAR4, LPXN, LRIT3, LRPPRC, LRRC3, LRRC55, MAD2L1, MAEL, MAK, MAP7D2, MATN3, MBTPS1, MCM2, MDFIC2, MED4, MED7, MEGF6, MEI1, MELTF, METRNL, MIER3, MOCOS, MORN3, MPO, MRM2, MRPL2, MRPL48, MRPL9, MSR1, MTBP, MTHFD1L, MTREX, MTSS1, MTUS1, MYH7, MYL12A, MYRIP, MYZAP, NAA35, NALCN, NCF2, NEDD4, NEGR1, NMNAT1, NOSTRIN, NOXO1, NOXRED1, NPNT, NRARP, NUSAP1, NXNL2, OCSTAMP, ODR4, OMD, OR51D1, OSTN, OVOL1, OVOL3, PAK1, PALM2AKAP2, PCBP2, PCDH10, PCDH15, PCLAF, PDE7A, PDLIM4, PEG10, PEX12, PGA5, PHF10, PHLPP1, PIF1, PIGH, PITPNB, PKP4, PLAAT5, PLCH1, PLD5, PLPP1, PLSCR4, POLR1A, POPDC2, PPIE, PPP1R16B, PPP4C, PPP6R3, PRDM5, PROZ, PRSS38, PRUNE2, PSMD13, PTPRM, PTPRZ1, PUM1, RAB42, RAB9B, RALGAPA1, RASGEF1A, RASSF10, RDH10, RDX, RGS19, RGS22, RHNO1, RIBC2, RIC1, RNF115, RNF14, ROPN1L, RRM2, RSPH6A, S100A4, SALL4, SARAF, SARS2, SBK2, SCGB1A1, SCN5A, SCNN1D, SCRT1, SCUBE2, SCYL2, SDHAF1, SGSH, SGTA, SHISA8, SLAMF7, SLC13A4, SLC1A1, SLC22A14, SLC24A5, SLC25A19, SLC25A24, SLC26A9, SLC29A1, SLC29A2, SLC35D2, SLC35F6, SLC38A11, SLC39A5, SLC4A1, SLC60A1, SLC60A2, SLC6A12, SLC6A3, SLC9A9, SORCS1, SOWAHA, SP5, SPATC1L, SPCS2, SPP2, SPTA1, SSC4D, ST14, STK32B, STPG2, SYK, SYNRG, TAFA3, TAFA5, TAX1BP1, TCF21, TCF7L1, TCN2, TECTB, TIPE2, TJP1, TLR7, TM4SF20, TMEM132B, TMEM253, TMEM273, TMEM40, TMEM92, TNFRSF10D, TNFRSF11B, TNFSF18, TNFSF8, TPBGL, TPI1, TRAIP, TRAPPC10, TRAPPC12, TREM2, TRIM14, TRIM56, TRIM68, TRIM72, TRNP1, TRPV2, TSC22D4, TSTD1, TTK, TTLL6, TUB, TWF2, TYROBP, UBR5, UNC5B, USB1, USF3, USP13, USP47, UTRN, VANGL2, VPREB3, VPS36, VSNL1, VSTM2B, VTA1, VWCE, WDR38, WIPF3, WWOX, XDH, XPNPEP1, YAE1, YAF2, YWHAE, YWHAH, ZBED8L, ZBTB24, ZBTB47, ZC3H14, ZEB2, ZFYVE9, ZMYND10, ZNF214, ZNF215, ZNF644, ZNF793, ZNHIT2, ZP2, ZPBP2
Column: Table1.xlsx-SCK_SAT_x_NK_SAT-GeneSymbol

Genes (426): ABCA2, ABCB8, ABCF1, ABCF3, ABHD11, ABHD15, ABL2, ACAD8, ACADS, ACER1, ACER2, ADAMTSL5, ADGRA1, ADIRF, ADORA1, AEBP2, AKAP14, ALAD, ALDOB, ALK, AMD1, ANGPTL2, ANKRD31, ANKRD55, ANO10, APMAP, ARF3, ARID3A, ARL10, ARMC6, ARPIN, ARSK, ASB7, ASF1A, ATG14, ATP2A2, ATRIP, ATRN, ATXN7L3, AURKAIP1, B3GAT1, BARHL2, BCHE, BCKDHA, BMP1, BMPR1A, BPNT2, BRMS1, BSPRY, CABCOCO1, CACNA1G, CACNA2D2, CAPN12, CAPN15, CBX5, CCDC127, CCDC40, CCDC87, CCDC92B, CCIN, CD177, CD1E, CD200, CDA, CDADC1, CDC123, CDH13, CDKAL1, CENATAC, CENPC, CENPV, CEP120, CEP128, CEP250, CEP295, CEP41, CEP78, CFAP69, CHFR, CHMP3, CHMP5, CHN2, CHODL, CHST6, CKS1B, CLCA1, CLDN3, CLDN7, CLYBL, COBL, COL5A3, COLEC10, COLQ, COX6B2, CPLX1, CPN2, CPQ, CPTP, CREG2, CTNNA1, CWH43, CYB5R3, DCHS2, DDOST, DDR2, DDX39B, DGKA, DHRS12, DNAAF10, DNAJA2, DSC1, DUOX1, DUSP22, DYNLT3, E2F8, ECH1, EFNA5, EHD2, EIF2B4, ELANE, ELF2, EMC6, EML6, EMX1, ENC1, ENOSF1, EPB41L4A, EQTN, ERCC6L2, ERLIN2, EXD1, EXOC1L, EXOSC7, F10, FAM229A, FANCF, FBL, FBXO16, FCRL6, FCRLB, FGD1, FGFR2, FGG, FGL1, FKBP1B, FLAD1, FOXP4, FRMPD4, FSCN2, FSTL4, FUCA2, G3BP1, GAB1, GDAP1, GEMIN6, GHRHR, GNB1, GOLIM4, GPC3, GPD1, GPD1L, GPR158, GPR83, GUCA1A, H1-4, H3C3, HADH, HEMK1, HORMAD2, HPN, HSBP1, HSD17B3, HSD17B4, HSPA2, HSPB7, HTT, ICA1, IFNLR1, IFT122, IFT22, IFT88, IK, IL4I1, INTS10, ITIH5, ITM2B, ITPR2, IZUMO1, JAKMIP2, JPT1, KAT2A, KBTBD11, KCNF1, KCNK13, KCNN1, KERA, KIAA0513, KIDINS220, KPNA2, KRT8, LEPROT, LGR5, LOX, LRRC45, LRRC73, LSM2, MAGED2, MAL2, MAN1B1, MAP2K4, MAP3K2, MAP3K6, MAP4K1, MAPKAPK2, MED24, MELTF, METTL27, MGLL, MIOX, MLPH, MPP2, MRM2, MS4A13, MSH4, MSMP, MT1A, MT2A, MTG2, MUTYH, MYG1, MYO16, MZB1, NANOS3, NBEAL1, NCBP1, NFE2L2, NGB, NHERF1, NIFK, NLRP12, NMNAT2, NRDC, NSMAF, NT5C, NTN4, NTRK2, NUCB1, NUDT21, OPRD1, ORMDL3, OXER1, PALMD, PALS1, PAQR6, PAQR7, PARP8, PCCB, PCGF3, PCK1, PCNX3, PCNX4, PDE1C, PDHA1, PDIA5, PDIK1L, PDK2, PDZD8, PDZRN4, PEAK3, PEX13, PEX14, PEX3, PHYHD1, PIK3C2B, PIMREG, PITX2, PJVK, PLS3, PLXNA3, PMM2, POLL, POU2F3, PPARG, PPIC, PPIL1, PRDM11, PRPF8, PRSS35, PSMB11, PSMC3IP, PSME3, PSMF1, PTK6, PTPRA, QSOX1, QTRT1, RAB35, RAD54B, RAPGEF2, RBP4, RBP5, RCBTB2, RETSAT, REXO4, RFC3, RGL3, RGS18, RHOT2, RNF113A, RNF19A, RNF207, RPRML, RPS15A, RPS6KA5, RSPH14, RSRC1, RTF2, RTN3, RTN4, SACK1C, SALL4, SBDS, SCAF8, SCAP, SCARF2, SCN4A, SCYL3, SEC14L3, SELE, SELENON, SELENOW, SEMA3A, SEPTIN2, SERHL2, SFXN2, SHROOM4, SLC24A2, SLC27A6, SLC28A1, SLC38A4, SLC46A1, SLC47A2, SLC4A7, SLC66A1, SLC71A2, SLC7A2, SLITRK4, SMCO3, SMIM13, SMPD1, SMUG1, SNAPIN, SNRNP48, SNX8, SOST, SPARC, SPARCL1, SPATA33, SPNS1, SPPL2B, SRA1, SRM, SSNA1, STBD1, SUMF1, SUSD1, SYBU, SYT1, SYT3, TATDN1, TBCE, TEKT2, TENT4B, THAP6, THAP8, THRSP, TJP2, TM4SF5, TMBIM6, TMEM128, TMEM14C, TMEM150A, TMEM165, TMEM179, TMEM205, TMEM234, TMEM242, TMEM42, TMEM53, TMIE, TNFSF12, TNPO1, TOR2A, TP53RK, TPRN, TRAK1, TRIM72, TSPAN18, TSR2, TUBD1, TUBGCP2, TUSC3, TXNDC12, UBXN10, UCKL1, USP33, UST, VASP, VPS11, VSTM5, WDR24, WDR35, WDR5B, WDR75, WDR89, WFDC2, WFIKKN2, WNT8B, YWHAH, ZCWPW1, ZDHHC21, ZHX1, ZNF300, ZNF354B, ZNF584, ZNF786
Column: Table1.xlsx-SCK_VAT_x_NK_VAT-GeneSymbol

Genes (2259): AADAC, AARSD1, ABCB6, ABCB9, ABCF3, ABHD11, ABHD12, ABHD17B, ABI3, ABL1, ABRACL, ABTB1, ACADVL, ACAT2, ACBD7, ACCS, ACER1, ACER2, ACO1, ACP5, ACR, ACSF2, ACSS1, ACTL8, ACTR2, ACTR3, ACTR3B, ACVR1C, ADA, ADA2, ADAM15, ADAM23, ADAM8, ADAMTS19, ADAP1, ADCY4, ADCY7, ADGB, ADGRG1, ADGRL1, ADNP, ADO, ADRB1, ADRB3, ADTRP, AFAP1, AFG1L, AGBL3, AGER, AGPAT3, AGPAT5, AGPS, AGTPBP1, AHCY, AHDC1, AHNAK2, AIF1, AIF1L, AIMP2, AJUBA, AK1, AK5, AK9, AKAP14, AKR1B1, AKTIP, ALDH1A3, ALDH1L1, ALDH2, ALDH5A1, ALDH8A1, ALG8, ALS2CL, ALX3, AMDHD1, AMMECR1L, AMN1, AMOTL1, ANAPC1, ANAPC2, ANAPC4, ANGPTL5, ANKRD10, ANKRD13A, ANKRD13B, ANKRD27, ANKRD54, ANKRD6, ANKRD61, ANO2, ANO8, ANTXR2, ANXA3, ANXA8L1, AOPEP, AOX1, AP1B1, AP2A2, AP2B1, AP2M1, AP3B1, AP3D1, AP3S1, AP5Z1, APBB1, APBB1IP, APLN, APOA1, APOE, AQP11, ARF3, ARGLU1, ARHGAP17, ARHGAP18, ARHGAP24, ARHGAP25, ARHGAP28, ARHGAP29, ARHGAP30, ARHGAP4, ARHGAP45, ARHGEF11, ARHGEF12, ARHGEF15, ARHGEF17, ARHGEF25, ARHGEF26, ARHGEF5, ARHGEF6, ARHGEF7, ARID3A, ARID3C, ARID4B, ARL10, ARL16, ARL6IP6, ARL8B, ARL9, ARMC2, ARMCX2, ARMH1, ARPC4, ARPC5L, ARRB2, ARRDC2, ARRDC4, ARSB, ART4, ASAH1, ASAP1, ASB7, ASL, ASPA, ATAD2B, ATCAY, ATG13, ATG16L1, ATG2A, ATG9B, ATN1, ATOSA, ATP5MC3, ATP5MF, ATP6AP2, ATP6V0D1, ATP6V0E1, ATP6V1A, ATP6V1B2, ATP6V1H, ATP8B2, ATRIP, ATRN, ATXN10, AURKA, AURKB, B3GALT2, B3GALT6, B3GNT2, B3GNT8, B4GALNT4, B4GALT6, BAG2, BAIAP2, BAK1, BANF1, BAP1, BARHL2, BBLN, BCAR1, BCAT1, BCL9, BCLAF3, BEX3, BFAR, BFSP2, BICD1, BIN2, BIRC5, BLNK, BLOC1S3, BLVRB, BMP2, BMP5, BMPER, BMPR1A, BOLL, BRAT1, BRCA1, BRD4, BRF1, BRI3, BRK1, BTBD16, BTC, BTK, BUB1B, C1QA, C1QB, C1QC, C1QTNF1, C1QTNF5, C1QTNF7, C2CD3, C2CD4C, C3AR1, C6orf52, C7, CA2, CA5B, CA6, CAB39, CABIN1, CACNA1A, CACNA1B, CACNA1D, CACNA1F, CACNA1H, CACNA2D1, CACNA2D2, CACNB3, CADM1, CADM3, CALML4, CALY, CAMK2G, CAMK2N1, CAMK2N2, CAMK4, CAMKK1, CAMSAP2, CAP1, CAPN10, CAPN12, CAPN15, CAPN7, CAPRIN1, CAPZA1, CARD9, CASP1, CASS4, CATSPER2, CATSPERD, CATSPERG, CAV3, CAVIN3, CBFB, CBLN2, CBR3, CBX2, CC2D2A, CCDC138, CCDC152, CCDC167, CCDC170, CCDC180, CCDC183, CCDC22, CCDC25, CCDC38, CCDC57, CCDC6, CCDC61, CCDC68, CCDC81, CCDC86, CCDC88A, CCDC90B, CCDC92B, CCIN, CCL26, CCL3, CCN5, CCNA2, CCNB1, CCNB2, CCND1, CCND2, CCNG1, CCNK, CCNL2, CCNY, CCR5, CCR8, CCRL2, CCT3, CCZ1, CD14, CD151, CD163, CD164, CD1E, CD200R1L, CD207, CD244, CD28, CD300A, CD300E, CD34, CD37, CD38, CD40LG, CD47, CD48, CD53, CD68, CD84, CD86, CDA, CDAN1, CDC123, CDC14B, CDC16, CDC26, CDC37, CDC42BPB, CDC42SE2, CDC45, CDC50A, CDCA3, CDH1, CDH24, CDH3, CDH8, CDHR4, CDIPT, CDK10, CDK13, CDK16, CDK19, CDK3, CDKL4, CDKN1B, CDNF, CDT1, CEBPE, CECR2, CELF2, CENPF, CENPH, CENPM, CENPV, CEP350, CEP41, CEP55, CEP85L, CEP95, CERS2, CERS4, CERS5, CFAP119, CFL1, CFP, CGGBP1, CHAC2, CHADL, CHCHD10, CHD1L, CHD2, CHD6, CHEK2, CHFR, CHID1, CHML, CHN2, CHRAC1, CHRNA3, CHST13, CHST6, CHST7, CHTOP, CIART, CILP2, CIMIP2B, CIP2A, CIRBP, CIRSR, CISD3, CKAP2, CKAP2L, CKB, CKM, CKS2, CLCA2, CLCF1, CLCN1, CLCN3, CLCN5, CLDN10, CLDN5, CLDN6, CLDND2, CLEC12A, CLEC1A, CLEC4A, CLEC4F, CLEC5A, CLEC6A, CLEC7A, CLIC5, CLK4, CLN5, CLPTM1L, CLSTN1, CLTC, CMAS, CMTM3, CNDP2, CNGA3, CNKSR1, CNN3, CNOT1, CNOT12, CNOT2, CNTLN, CNTN3, COG1, COG2, COL14A1, COL18A1, COL4A3, COL8A2, COL9A2, COLEC10, COLGALT1, COPG2, COPS2, COPS3, COPZ1, COQ8A, CORO1B, COX15, COX20, COX4I2, COX5A, COX7A2L, COXFA4L2, CPEB3, CPLX1, CPM, CPNE1, CPPED1, CPSF2, CPXM2, CR2, CRACD, CRAT, CREBZF, CREG1, CRHR2, CRIM1, CRIP2, CRLF1, CRLF3, CRY2, CRYBG1, CRYL1, CSF1R, CSF2RA, CSNK1E, CSNK1G1, CSNK2A1, CSPG4, CST7, CSTB, CTNNBIP1, CTNS, CTPS1, CTSA, CTSB, CTSC, CTSD, CTSH, CTSS, CTSZ, CTXN3, CUL1, CUX1, CWC15, CWF19L1, CWH43, CX3CR1, CXCL13, CXCR5, CYB5B, CYB5R3, CYBA, CYBB, CYBC1, CYBRD1, CYFIP1, CYGB, CYP27C1, CYP51A1, CYTH4, DAAM1, DAB1, DBI, DBN1, DBNL, DCAF15, DCAF6, DCAF8, DCAKD, DCSTAMP, DCTN5, DCUN1D1, DDAH1, DDAH2, DDHD1, DDOST, DDX11, DDX17, DDX20, DDX55, DECR2, DEF6, DEK, DENND1C, DENND2B, DENND2D, DENND3, DENND4A, DERA, DGCR8, DGKH, DHCR24, DHRS12, DHX57, DIABLO, DIPK1B, DIPK1C, DISP1, DKK1, DLG5, DLGAP4, DLGAP5, DLL1, DNA2, DNAAF2, DNAH1, DNAJC15, DNAJC30, DNASE1, DNASE2, DNLZ, DOCK1, DOCK2, DOCK6, DOCK7, DOCK8, DOCK9, DOK2, DPF3, DPM2, DPP9, DRAM2, DRAXIN, DRC11, DRC12, DRG2, DTD1, DTWD1, DTX3, DUSP1, DUSP18, DXO, DYNLT2B, DYRK3, DZIP1L, E2F4, EBF3, EBF4, EBI3, ECI1, ECRG4, EDC4, EDRF1, EEA1, EEF1B2, EEF1D, EEF1G, EFCAB11, EFCAB12, EFHC2, EFHD1, EGFL7, EGFLAM, EGLN3, EIF2AK1, EIF2B5, EIF2D, EIF3K, EIF4B, EIF4E2, EIF4E3, EIF4EBP1, EIF5A2, ELAPOR1, ELOA, ELOVL5, ELP1, EMC6, EMCN, EMILIN2, EML1, EML2, EML3, EMX1, EN1, ENDOU, ENHO, ENO4, ENPP1, ENTPD2, ENTPD3, ENTPD5, EPAS1, EPB41L3, EPB41L4A, EPB41L4B, EPHA2, EPHA3, EPHA4, EPHB4, EPS15L1, EQTN, ERBB3, ERG28, ERGIC1, ERMARD, ERO1A, ETAA1, EVI5, EVL, EXO5, EXOC3L4, EXOSC9, EYA3, F10, F13A1, F3, F5, FABP3, FADS1, FAM131B, FAM161A, FAM171A1, FAM180B, FAM193A, FAM199X, FAM20A, FAM20C, FAM241B, FAM3A, FAM76B, FAM78A, FANCC, FAR2, FAS, FBXL16, FBXL3, FBXO36, FBXO38, FBXO4, FBXO6, FCER1G, FCGRT, FCHO2, FDPS, FER1L6, FERMT3, FFAR2, FGD1, FGD4, FGF12, FGF16, FGF18, FGF22, FGFR1, FGFR4, FHOD3, FIP1L1, FITM1, FJX1, FKBP1B, FKBP4, FLNB, FLOT2, FLT3LG, FLVCR2, FLYWCH1, FLYWCH2, FMN2, FOLR2, FOXL1, FRMD3, FRMPD4, FRY, FRYL, FST, FTH1, FTL, FUNDC1, FUOM, FURIN, FUT8, FXYD2, FXYD6, FXYD7, FYN, FYRD1, FZD1, FZD2, G3BP1, GABARAPL1, GABBR1, GADL1, GALK2, GALM, GALNT10, GALNT11, GALNT15, GALNT6, GARIN2, GAS7, GATA2, GATA3, GATA5, GBA1, GCAT, GCC2, GCNT7, GDA, GDAP2, GDE1, GFAP, GFRA2, GFRA4, GGA2, GGCX, GHRHR, GIGYF2, GIMAP8, GIT2, GJA4, GK, GLCCI1, GLDN, GLMP, GLRX, GLS2, GLTP, GM2A, GMFG, GMIP, GNA15, GNAT1, GNB1L, GNG10, GNG11, GNG2, GNG7, GNG8, GNPDA1, GNPDA2, GNRH2, GON4L, GOPC, GORAB, GOT1L1, GP1BB, GPAT2, GPAT3, GPATCH3, GPC1, GPC4, GPC5, GPNMB, GPR137B, GPR158, GPR19, GPR34, GPR62, GPR65, GPR84, GPRC5C, GPX1, GRAP, GRB2, GRID1, GRID2, GRIK2, GRK3, GRK5, GRN, GRPEL1, GSAP, GSN, GSTZ1, GTF2A1L, GTF2F2, GTF2H1, GTF3A, GUCD1, GUCY1A1, GUCY1B1, GULP1, GVQW3, H1-10, H2AC18, H2BC15, H2BC5, H3C2, H3C6, HADH, HAP1, HAS1, HAUS4, HBEGF, HBS1L, HCLS1, HCN2, HDAC1, HDAC11, HDDC2, HDHD3, HECTD3, HELLS, HEPACAM2, HERC6, HEXA, HEXIM1, HEY2, HFM1, HGH1, HIGD1B, HIP1R, HIRIP3, HIVEP3, HK1, HK3, HMGA1, HMGCLL1, HMGCR, HMGCS1, HMGXB3, HMOX1, HNMT, HNRNPA3, HOMEZ, HORMAD1, HOXA10, HOXA2, HOXD3, HPCAL1, HPDL, HPRT1, HRCT1, HS1BP3, HS3ST2, HS3ST3A1, HS3ST3B1, HSCB, HSD11B1L, HSD17B11, HSD17B3, HSF2BP, HSPA12B, HSPB3, HSPB7, HSPBP1, HSPD1, HSPE1, HTR7, HUS1, HUWE1, HVCN1, HYAL3, HYOU1, ICA1, ICAM3, ICAM5, IDI1, IFNAR2, IFNGR2, IFNLR1, IFRD2, IFT81, IGFBP2, IGSF6, IL18BP, IL1R1, IL20RA, IL23A, IL2RB, IL2RG, IL36R, IL4I1, IL5RA, IL7R, ILDR1, ILF3, IMMT, IMPA2, INAFM1, INKA2, INPP1, INPP5B, INPP5D, INPP5K, INSIG1, INSR, INTS13, INTS3, INTS6L, IP6K1, IQCK, IQUB, IRAG2, IRAK4, IRF5, IRF7, IRGC, IRX3, IRX5, ISYNA1, ITGA10, ITGA3, ITGA7, ITGAD, ITGAL, ITGAM, ITGAV, ITGB1BP1, ITGB2, ITGB4, ITM2B, ITPKC, IZUMO1, JADE1, JAG1, JAG2, JAKMIP2, JAKMIP3, JAM3, JMJD1C, JMJD8, JPT2, JUP, KALRN, KANK2, KASH5, KAT2A, KATNA1, KATNAL2, KBTBD6, KCNA6, KCNAB3, KCNB2, KCNH4, KCNK17, KCNK6, KCNK7, KCNK9, KCNMA1, KCNMB1, KCNN4, KCNQ5, KCNT2, KCTD3, KCTD6, KDELR3, KDM3A, KHDC4, KIAA0232, KIAA0930, KIAA1958, KIF20A, KIF22, KIF23, KIF3B, KIR3DL2, KIRREL2, KLC3, KLF12, KLHDC2, KLHL23, KLHL35, KLHL38, KLRB1, KPNA2, KPTN, KRT222, KRT78, KYNU, L1CAM, LACC1, LAMA5, LAMB2, LAMB3, LAMTOR1, LAPTM5, LARP6, LAS1L, LAT2, LAX1, LAYN, LCMT1, LCMT2, LCP1, LCP2, LDB1, LDB3, LDHB, LDLR, LEPROTL1, LETM1, LGALS1, LGALS3, LGALS8, LGMN, LGR5, LHFPL2, LHFPL3, LHFPL6, LHX6, LHX8, LIF, LIMK1, LIMS1, LIMS2, LINS1, LIPA, LIPK, LIPT2, LMAN2, LMBRD2, LMNB2, LMOD1, LMOD3, LMX1A, LOX, LOXL1, LOXL2, LOXL3, LPAR2, LPAR5, LPCAT3, LPGAT1, LPIN2, LPIN3, LPL, LPXN, LRATD2, LRBA, LRMDA, LRRC14, LRRC17, LRRC25, LRRC28, LRRC36, LRRC41, LRRC57, LRRC59, LRRC63, LRRC66, LRRC73, LRRC8B, LRRC8D, LRRFIP1, LSM12, LSM6, LSR, LSS, LUC7L, LUM, LY6G5B, LY6G6F, LY6K, LY9, LYL1, LYPD5, LZIC, M6PR, MACIR, MAD1L1, MAD2L1BP, MADCAM1, MAEA, MAF, MAFB, MAFK, MAGEF1, MAGEH1, MAMSTR, MAN1B1, MAN2B1, MAP1A, MAP1LC3A, MAP2, MAP2K2, MAP3K12, MAP3K9, MAP4K1, MAP4K3, MAP6, MAPK7, MAPK8IP3, MAPKAPK3, MAPRE1, MAPRE3, MARCHF2, MARCHF7, MARCKS, MARVELD2, MAST4, MAT2A, MAT2B, MATK, MATN3, MBD2, MBD5, MBOAT2, MCM10, MCM2, MCOLN3, MCTS1, MDM2, ME3, MEA1, MED12, MED4, MED9, MEF2C, MEIS1, MEOX2, MERTK, MESD, METRNL, METTL23, METTL2A, MEX3D, MFGE8, MFHAS1, MFSD12, MGAT2, MGAT3, MGAT5B, MGST2, MIB1, MICALL2, MID1, MIER3, MILR1, MINDY1, MINDY4, MKRN2, MKX, MLEC, MLH1, MLLT11, MLLT6, MMP11, MMP12, MMP19, MMP9, MMRN2, MNMIP1, MOB1A, MOB2, MOB3B, MOB3C, MOCOS, MOGAT3, MON2, MORN3, MORN5, MPO, MPP2, MPP7, MPRIP, MRC1, MREG, MRFAP1L1, MRGPRF, MRPL11, MRPL18, MRPL3, MRPL30, MRPL54, MRPS25, MRPS27, MS4A13, MSH4, MSH5, MSH6, MSL3, MSMO1, MSMP, MSR1, MSTO1, MTCL1, MTERF3, MTIF2, MTIF3, MTMR7, MTMR9, MTR, MTSS1, MUC20, MUSK, MVD, MYCN, MYF5, MYH14, MYH7, MYH9, MYL12A, MYL3, MYLIP, MYO1B, MYO1D, MYO1F, MYO1G, MYO9B, MYOZ3, MYRF, MYSM1, N4BP3, NAA80, NADK, NADSYN1, NAE1, NAGK, NAGLU, NALCN, NAMPT, NAP1L4, NAPA, NAPEPLD, NAPRT, NAT1, NAV2, NBDY, NBEAL1, NBR1, NCALD, NCAPH2, NCEH1, NCF2, NCF4, NCKAP1L, NCLN, NCOA3, NCOA6, NCSTN, NDC80, NDNF, NDST3, NDUFAF2, NECTIN2, NEIL3, NEK1, NEK11, NEK2, NEURL1B, NFIB, NFYB, NGB, NGEF, NHERF1, NHERF2, NHS, NIM1K, NINJ2, NIPAL2, NISCH, NKAIN3, NKG7, NKIRAS2, NKPD1, NKX6-2, NLGN3, NLRC4, NLRP3, NMRAL1, NNAT, NNT, NOP10, NOS1AP, NOTCH2, NOTCH3, NOX1, NOXRED1, NPC1, NPC2, NPDC1, NPHP3, NPL, NPNT, NPRL3, NQO2, NR1H2, NR2C2AP, NR2F2, NRIP3, NRN1, NRP2, NRROS, NRTN, NSDHL, NSG1, NSMCE2, NSUN6, NTAQ1, NTF3, NTN4, NUDCD2, NUDT19, NUDT21, NUDT5, NUDT9, NUMB, NUP188, NUP214, NUP88, NUP93, NUPR2, NXF1, OAT, OAZ1, OCSTAMP, ODAD3, ODAD4, ODR4, OGN, OLFM2, OLR1, OPHN1, OPRD1, ORC1, ORC6, OSBP, OSBPL5, OSBPL8, OSCP1, OSR2, OTUD3, OTUD4, OVCA2, P2RX4, P2RX6, P2RY11, P2RY14, P2RY2, P4HA1, PABPC1, PABPC5, PACRGL, PADI2, PAFAH2, PAK1, PALM, PALM2AKAP2, PALM3, PALMD, PAN3, PANK3, PANK4, PAPSS1, PAPSS2, PAQR6, PARP11, PARP6, PARP8, PARVG, PAX2, PAXBP1, PBXIP1, PCBP2, PCBP3, PCDH1, PCDH10, PCDH15, PCID2, PCIF1, PCLAF, PCNT, PDCD1, PDCD2, PDE10A, PDE1C, PDE6A, PDE8A, PDGFA, PDGFC, PDGFRB, PDIA4, PDIA6, PDK2, PDLIM1, PDLIM4, PDXK, PDZRN4, PEA15, PEAK3, PEAR1, PEG10, PELI2, PEPD, PFDN6, PGAM1, PGBD2, PGM5, PGRMC1, PGS1, PHB1, PHC1, PHF1, PHF20, PHF20L1, PHKG2, PHLDB1, PHLDB2, PHLPP1, PHYKPL, PI16, PI4K2A, PIK3AP1, PIK3C2A, PIK3C2B, PIK3CB, PIK3CG, PIK3R1, PIK3R2, PIK3R5, PIP4K2B, PIP4K2C, PIP5K1C, PITX2, PJA2, PKD1L3, PKIB, PKIG, PKN3, PLA2G4A, PLAA, PLAC8L1, PLAGL1, PLB1, PLCB2, PLCH1, PLD2, PLD3, PLEC, PLEK, PLEKHA7, PLEKHB2, PLEKHG2, PLEKHG3, PLEKHH1, PLEKHH3, PLIN2, PLK2, PLN, PLOD1, PLPP5, PLPPR1, PLS3, PLSCR3, PLSCR4, PLXNA2, PLXNB1, PLXNB2, PLXNC1, PMF1, PMM2, PNMA2, PNMT, PNP, PNPLA1, POLA2, POLD2, POLD4, POLG, POLG2, POLR1A, POLR1D, POLR2I, POLR3A, POLR3F, POMT1, PORCN, POSTN, POU3F1, PPARA, PPAT, PPDPFL, PPFIA4, PPFIBP2, PPIA, PPIL1, PPL, PPM1G, PPOX, PPP1R13L, PPP1R14A, PPP1R37, PPP6R3, PPT1, PPT2, PRDM15, PRDX1, PRDX5, PRG4, PRICKLE3, PRIMA1, PRKAA1, PRKAG2, PRKCD, PRKCSH, PRKD2, PRMT2, PRMT9, PROB1, PROC, PROX2, PROZ, PRPF38A, PRPF39, PRPF4, PRPSAP1, PRR16, PRRX1, PRRX2, PRSS23, PRSS48, PRSS8, PRUNE1, PRUNE2, PRX, PSAP, PSAT1, PSD4, PSEN1, PSMB11, PSMD10, PSME4, PSMG3, PTAFR, PTGES, PTGS2, PTK2, PTP4A3, PTPN18, PTPN6, PTPN9, PTPRA, PTPRB, PTPRC, PTPRE, PTPRJ, PTPRK, PTPRN2, PTPRQ, PTTG1, PUM1, PUS10, PXYLP1, PYCARD, PYGB, PYROXD2, QKI, R3HDM1, RAB10, RAB11FIP5, RAB15, RAB33B, RAB36, RAB40C, RAB42, RAB44, RAB7A, RAB8A, RAC1, RAC2, RACGAP1, RALBP1, RALGAPA1, RAN, RAP1GDS1, RAP2B, RAPGEF2, RARRES1, RARS2, RASD2, RASGEF1A, RASGRP4, RASIP1, RASL12, RASSF10, RASSF4, RB1, RB1CC1, RBBP7, RBCK1, RBL1, RBM24, RBM27, RBM3, RBM33, RBM41, RBM42, RBM5, RBM7, RBMS1, RBP5, RBPJ, RBPJL, RCAN2, RCBTB2, RCC1, RCC2, RCHY1, RCN1, RDH8, RECQL5, REEP5, RELL2, REPS2, RERGL, RFX5, RGL1, RGS10, RGS5, RHBDD2, RHBDF1, RHEX, RHNO1, RHOC, RHOJ, RHOQ, RHOU, RHPN2, RICTOR, RIF1, RIMKLA, RIN2, RIPOR1, RMI2, RNASE6, RNASEH2B, RNASEH2C, RNASEL, RND2, RNF112, RNF123, RNF166, RNF34, RNF39, RNF6, RNFT1, ROM1, ROPN1L, RORC, RP2, RP9, RPA2, RPAIN, RPL22, RPL26, RPL28, RPL6, RPN2, RPRD1A, RPS10, RPS11, RPS15A, RPS17, RPS29, RPS6KA1, RPS6KA5, RPS6KB1, RRAD, RRM2, RRP1B, RSAD1, RSAD2, RSPH14, RSPO1, RSRC1, RTCB, RUFY3, RUNX1T1, RUNX3, RWDD2A, RWDD2B, RWDD3, RXRB, RXRG, RYR2, S100A1, S100A10, S100A13, S100A16, S100A2, S1PR5, SACK1C, SACK1F, SALL4, SAMD14, SAMD4A, SAMHD1, SANBR, SART3, SASH3, SAXO6, SCAMP5, SCAND1, SCARA3, SCARB2, SCIMP, SCIN, SCN1B, SCRT1, SCUBE3, SCYL2, SDHB, SDK2, SELENOI, SEMA3F, SEMA4G, SEMA5B, SEMA6D, SENP6, SEPTIN4, SEPTIN6, SEPTIN9, SERBP1, SERP1, SERPINB4, SERPINB8, SESN1, SESTD1, SETD2, SETDB2, SF1, SF3B1, SFMBT2, SFR1, SFRP2, SFSWAP, SGCD, SGCE, SGCG, SGK3, SGPL1, SGSH, SGSM2, SGSM3, SH2D1B, SH2D3C, SH2D4A, SH3BP2, SH3BP4, SH3GL3, SH3KBP1, SHC2, SHISA3, SHKBP1, SHOC2, SHOX2, SHROOM1, SHROOM4, SHTN1, SIGLEC10, SIN3A, SIPA1L2, SIRPA, SIRPB2, SIRT2, SKAP2, SLAMF7, SLC10A1, SLC11A1, SLC12A2, SLC15A3, SLC17A9, SLC1A1, SLC22A23, SLC22A3, SLC22A5, SLC23A3, SLC24A2, SLC25A1, SLC25A12, SLC25A19, SLC25A29, SLC25A35, SLC25A39, SLC25A46, SLC26A1, SLC27A5, SLC27A6, SLC28A1, SLC29A3, SLC2A10, SLC2A8, SLC31A2, SLC35C1, SLC35D2, SLC35F6, SLC36A4, SLC37A2, SLC38A12, SLC38A3, SLC38A7, SLC39A1, SLC39A10, SLC39A3, SLC39A8, SLC43A1, SLC44A5, SLC46A1, SLC4A1, SLC4A9, SLC50A1, SLC60A1, SLC60A2, SLC61A1, SLC66A3, SLC6A1, SLC6A9, SLC7A7, SLC9A9, SLCO2B1, SLITRK4, SMAD1, SMAD2, SMARCD3, SMC1A, SMC2, SMC5, SMG9, SMTN, SMU1, SMUG1, SNAPC4, SND1, SNRNP200, SNRPA1, SNTA1, SNX1, SNX10, SNX13, SNX24, SNX27, SNX29, SNX3, SNX5, SNX8, SOAT1, SORD, SORL1, SORT1, SOS1, SOX13, SOX17, SOX18, SP1, SP110, SP2, SPATA17, SPATA7, SPATA9, SPEG, SPG7, SPI1, SPINT2, SPIRE1, SPN, SPOCD1, SPON2, SPOPL, SPP1, SPP2, SPSB4, SPTA1, SPTLC3, SPTSSA, SPX, SQLE, SRC, SREBF2, SRGAP3, SRL, SRPX, SRRM1, SRSF2, SRSF4, SRSF5, SSBP2, SSH1, SSH3, SSPN, SSUH2, ST14, STAB1, STAM, STAMBPL1, STAP1, STAT1, STC2, STING1, STK10, STK26, STK38, STMN3, STRADA, STT3B, STX2, STXBP2, STXBP6, SUCLG2, SUGCT, SUMO3, SUSD4, SUSD6, SUV39H1, SV2A, SYAP1, SYBU, SYK, SYNCRIP, SYTL1, SYTL2, SZRD1, TACC2, TACC3, TADA3, TAF1A, TAF9B, TASOR, TBC1D10B, TBC1D14, TBC1D17, TBC1D2, TBC1D24, TBC1D9, TBC1D9B, TBCE, TBCEL, TBX1, TBX15, TBX2, TBX21, TBX3, TBXT, TCEAL1, TCEAL9, TCF15, TCF21, TCF23, TCF25, TCF7L1, TCP11L1, TDO2, TDRD10, TEAD3, TECTB, TEF, TEP1, TERT, TET1, TEX9, TFAM, TFEC, TFR2, TGFB1, TGFB1I1, THEMIS2, THPO, TIGD3, TIMD4, TIPE2, TIRAP, TJP2, TKTL1, TLCD3A, TLL2, TLR2, TLR7, TM4SF1, TM4SF20, TM7SF2, TM7SF3, TMED10, TMEM100, TMEM106C, TMEM11, TMEM120A, TMEM128, TMEM131, TMEM150B, TMEM170B, TMEM178A, TMEM186, TMEM208, TMEM209, TMEM214, TMEM232, TMEM243, TMEM260, TMEM263, TMEM37, TMEM38B, TMEM40, TMEM44, TMEM59L, TMEM61, TMEM72, TMEM86A, TMEM94, TMIE, TMIGD3, TMOD1, TMOD3, TMOD4, TMX3, TNFRSF10D, TNFRSF9, TNFSF13B, TNFSF14, TNFSF8, TNIP1, TNMD, TNPO1, TNRC6A, TNS2, TNS3, TOGARAM2, TOMM22, TOMM40, TOP1MT, TOP3A, TOR1AIP2, TP53BP2, TPCN1, TPGS2, TPI1, TPP1, TPRG1, TPRN, TRA2A, TRAF4, TRAIP, TRAK1, TRAPPC6B, TREM2, TRIB2, TRIM10, TRIM11, TRIM14, TRIM25, TRIM26, TRIM3, TRIM72, TRIP10, TRIP11, TRIT1, TRMT10A, TRMT10B, TRNAU1AP, TRNP1, TRPM3, TRPM4, TRPV2, TRRAP, TSACC, TSEN15, TSKU, TSNAX, TSPAN4, TSPAN9, TSSK3, TSTD1, TTC14, TTC23, TTC28, TTC3, TTC9B, TTK, TTLL1, TTLL3, TTPAL, TTYH1, TTYH2, TUB, TUBB, TUBE1, TUBGCP2, TULP3, TUSC1, TWIST2, TXNDC15, TXNDC17, TXNDC5, TXNRD1, TYK2, TYROBP, UAP1L1, UBASH3B, UBE2B, UBE2E2, UBE2E3, UBE2F, UBE2V2, UBE3D, UBOX5, UBR2, UBR4, UBR5, UBR7, UBXN1, UBXN10, UBXN4, UBXN7, UGT8, ULK1, UNC119, UNC45A, UNC45B, UNC79, USB1, USP1, USP16, USP19, USP20, USP33, USP42, USP47, USP49, VAC14, VARS2, VAT1, VAV1, VCL, VDAC2, VEGFD, VEZF1, VIPR1, VIT, VKORC1L1, VMA12, VNN1, VPS35, VPS41, VSIG2, VSIG4, VSNL1, VSTM1, VSTM2L, VSTM4, VSTM5, VWA2, VWA3A, VWA5A, VWA8, WAS, WDFY4, WDR13, WDR19, WDR3, WDR35, WDR44, WDR45, WDR45B, WDR47, WDR55, WDR89, WFS1, WIPF1, WNT6, WSB1, WSCD2, WWC1, WWOX, WWP1, XXYLT1, YBX1, YIPF6, YJU2B, YPEL1, YPEL2, ZBED3, ZBED8L, ZBTB43, ZC3H3, ZCCHC8, ZCWPW1, ZDBF2, ZDHHC18, ZDHHC21, ZDHHC5, ZDHHC7, ZDHHC9, ZFHX4, ZFP14, ZFPM1, ZFYVE21, ZHX2, ZKSCAN2, ZKSCAN5, ZMAT2, ZMYM6, ZNF114, ZNF182, ZNF227, ZNF239, ZNF304, ZNF326, ZNF335, ZNF346, ZNF358, ZNF362, ZNF467, ZNF572, ZNF653, ZNF692, ZNF75A, ZNF76, ZNF853, ZNF862, ZNRF2, ZPBP2, ZSWIM7, ZW10, ZWINT, ZZEF1
Column: Table1.xlsx-SCK_VAT_X_SCK_SAT-GeneSymbol

Genes (80): ABCG4, AGR2, ATF7IP2, BICDL2, BMERB1, BSPRY, C1QTNF12, CCDC87, CCL28, CCR2, CD207, CDH26, CNBD1, CNTN2, COL26A1, COLEC10, CRABP1, CYP27C1, DAPL1, DLK1, DLX6, DNTT, DSC1, EPHA10, EPYC, FGF23, FSD1, GABRD, GLP1R, GPR135, GPR174, H2AC21, HCN3, HKDC1, HUNK, KBTBD11, KCNF1, KCNJ1, KCTD19, KCTD8, KHDC3L, KIR2DL5A, KRT77, LCN10, MGAT4C, MPP4, MSLN, NIPAL1, NKX3-2, NR1I2, NRCAM, NTM, OIT3, P2RX7, PCNX2, PFN4, PGBD5, PITX3, PROKR2, PRPH, RGS11, S100A7, SANBR, SLC12A3, SLC16A10, SLC52A3, SPINT1, STX1B, STXBP5L, TCHHL1, TLCD2, TMC5, TMEM132C, TMEM179, TRO, TTC22, UHMK1, WT1, ZFR2, ZNF114
Column: Table2.xlsx-SCK_SAT_x_NK_SAT-GeneName

Genes (20): ANGPTL5, CASQ2, CCDC89, CFAP90, CKMT1A, CTRC, DPYSL4, FOXL1, GJB5, IRX6, PITX1, PLAAT5, PTPRD, RHO, SMCO1, SOX9, SP5, TNMD, XIRP1, ZAN
Column: Table2.xlsx-SCK_VAT_x_NK_VAT-GeneSymbol

Genes (70): ADH6, AGR2, BICDL2, BMERB1, C1QTNF12, CCDC87, CCDC89, CCL28, CCR2, CNBD1, CNTN2, COL26A1, CRABP1, CTRC, DAPL1, DLK1, DNTT, DSC1, EPHA10, FGF23, FSD1, GABRD, GJB5, GLP1R, GPR135, GPR174, H2AC21, H4C7, HCN3, HKDC1, HUNK, KCNF1, KCNJ1, KCTD19, KCTD8, KHDC3L, KRT77, LCN10, MGAT4C, MSLN, NIPAL1, NTM, OIT3, P2RX7, PCNX2, PGBD5, PITX3, PLAAT5, PROKR2, PRPH, RHO, S100A7, SLC12A3, SLC16A10, SOX9, SP5, SPINT1, STX1B, STXBP5L, TCHHL1, TEX11, TMC5, TMEM132C, TMEM179, TRO, TTC22, UHMK1, WT1, ZAN, ZFR2
Column: Table2.xlsx-SCK_VAT_x_SCK_SAT-GeneSymbol

Genes (34): ABCG4, ADH6, ANGPTL5, ATF7IP2, BSPRY, CASQ2, CD207, CDH26, CKMT1A, COLEC10, CYP27C1, DLX6, DPYSL4, EPYC, FOXL1, H4C7, IRX6, KBTBD11, MPP4, NKX3-2, NR1I2, NRCAM, PFN4, PITX1, PTPRD, RGS11, SANBR, SLC52A3, SMCO1, TEX11, TLCD2, TNMD, XIRP1, ZNF114
Column: Table2.xlsx-NK_VAT_x_NK_SAT-GeneSymbol

Paper: PMC12212114 (part 1 of 3)
